Paper: PMC9158147
Source: Rummagene, which extracts columns of genes from supplementary tables. Genes are given as human symbols even where the study used another organism, and not in the table's order.

Column: 12998_2022_Article_438.nxml--Unnamed_0
Caption: for analysis. There were no significant differences in VA length changes (whole artery or V**3**)  Angular displacement (degrees) of the head relative to the sternum and VA length change (%) combining data from all donors and clinicians during contralateral CSM thrustsXC1C2C3C4C5C6C7
Genes (6): C7, C6, C5, C3, C4A, C2
